Paper: PMC6923430
Source: Rummagene, which extracts columns of genes from supplementary tables. Genes are given as human symbols even where the study used another organism, and not in the table's order.

Column: 41467_2019_13621_MOESM1_ESM.docx-5-Target_2
Caption: plasmids based on SaCas9 were constructed to integrate heterologous cassettes into X2, X3, X4, XI**1**  Supplementary Information
Genes (8): PPP1R7 CNOT9 FDFT1 APC2 BECN1 RPS12 PRM2 HMGB1
